Gene lists read by software from the paper's tables and supplementary files (Rummagene). Names were converted to human gene symbols, whatever the organism studied; row order is not kept.

Genes (41): ABCA8, ABCB1, ABCC2, ABCC9, ABL1, ACADSB, ACOT13, ADCY8, ADGRG6, AGAP1, AK7, AKT1, AKT2, AKT3, ALDH5A1, ALG9, ALK, ALOX12B, AMBRA1, AMER1, ANAPC7, ANKRD28, ANKRD46, ANO1, APAF1, APC, APOL2, AQR, AR, ARAF, ARHGAP4, ARHGAP6, ARHGEF3, ARID1A, ARID1B, ARID2, ARID4A, ARID5B, CATSPERT, COA8, GCNA
Column: MCO2-6-e70402-s001.pdf-7-ABCA13

Genes (43): CALD1, CALM2, CALR, CARD11, CASP8, CAST, CBFB, CBL, CBR3, CBR4, CCDC157, CCDC18, CCND1, CCND2, CCND3, CCNE1, CD274, CD40, CD74, CD79A, CD79B, CDA, CDC73, CDCA8, CDH1, CDK12, CDK4, CDK6, CDK8, CDKL3, CDKN1A, CDKN1B, CDKN2A, CDKN2B, CDKN2C, CDO1, CEBPA, CEP120, CEP290, CFAP221, CFAP53, CHD1, CHD2
Column: MCO2-6-e70402-s001.pdf-7-CACNA2D1

Genes (42): DPYD, DSCAM, E2F3, EBP, EED, EGFR, EIF1AX, EIF4E, EIF4G3, ELFN1, ELMOD2, EML4, ENOSF1, ENSA, EP300, EPCAM, EPG5, EPHA3, EPHA5, EPHA7, EPHB1, EPYC, ERBB2, ERBB3, ERBB4, ERCC1, ERCC2, ERCC3, ERCC4, ERG, ERI1, ERRFI1, ESR1, ETV1, ETV4, ETV5, ETV6, EWSR1, EXOSC8, EZH2, EZR, FAM149A
Column: MCO2-6-e70402-s001.pdf-7-DPP6

Genes (37): GNAS, GPAT3, GPC4, GPM6A, GRB10, GREM1, GRIK2, GRIN2A, GSK3B, GSKIP, GSTA1, GSTM1, GSTP1, H3-3A, HAUS2, HAUS6, HCAR2, HERC6, HEY1, HGF, HLA-A, HLA-B, HLA-C, HMCN1, HNF1A, HNF4A, HRAS, HSD3B1, HSPA1B, HSPA4, HSPA5, HSPH1, HTT, HYOU1, IARS1, ICOSLG, ID2
Column: MCO2-6-e70402-s001.pdf-7-GNAQ

Genes (41): MAP3K13, MAP3K4, MAP4K3, MAP4K5, MAPK1, MAPKAP1, MAPKBP1, MARK1, MARK3, MAX, MCL1, MDC1, MDM2, MDM4, MED12, MED12L, MED14, MED19, MEIS1, MEN1, MET, METTL9, MITF, MLH1, MLH3, MMP16, MMP3, MPL, MRE11, MRPL19, MS4A13, MSH2, MSH3, MSH6, MTF1, MTF2, MTHFR, MTOR, MTR, MTRR, MUTYH
Column: MCO2-6-e70402-s001.pdf-7-MAP3K1

Genes (40): PARP1, PARP2, PARP3, PARP8, PAX3, PAX5, PBRM1, PDCD1, PDE4D, PDGFRA, PDGFRB, PDPK1, PDS5A, PFKP, PGBD1, PGR, PGRMC2, PHF20, PIGF, PIK3C2G, PIK3C3, PIK3CA, PIK3CB, PIK3CD, PIK3CG, PIK3R1, PIK3R2, PIK3R3, PIM1, PKHD1, PLCG2, PLXNC1, PMS1, PMS2, PNO1, POLA1, POLD1, POLE, POSTN, PRKN
Column: MCO2-6-e70402-s001.pdf-7-PARD6B

Genes (43): RPRD1A, RPS6KB1, RPTOR, RRM1, RRP1B, RUNX1, RWDD1, RYBP, RYR2, SASH1, SCOC, SDHA, SDHAF2, SDHB, SDHC, SDHD, SEL1L3, SEMA3C, SEMA3E, SERTAD4, SETD2, SF3B1, SFXN4, SH2D1A, SHQ1, SHROOM3, SIMC1, SIPA1L2, SKA3, SLC13A1, SLC22A2, SLC25A13, SLC30A5, SLC31A1, SLC35B1, SLC7A8, SLC9C2, SLCO1B1, SLCO1B3, SLIT1, SLX4, SMAD2, SMAD3
Column: MCO2-6-e70402-s001.pdf-7-RPF2

Genes (38): NSD2, TNKS, TOP1, TOP2B, TP53, TP63, TPH1, TPM1, TRA2A, TRAF7, TRIM24, TRIM25, TSC1, TSC2, TSHR, TSN, TTC1, TTC6, TTN, TUBD1, U2AF1, UBE2E3, UBE4A, UBN2, UBXN7, ULK2, ULK4, UMPS, UPF2, USP11, USP34, USP9Y, UTS2, UTY, VEGFA, VHL, VSIG10, WDR5
Column: MCO2-6-e70402-s001.pdf-7-TNIK

Genes (42): ARL4A, ARL6IP6, ARMC5, ASB11, ASH1L, ASPH, ASXL1, ASXL2, ATG3, ATG4C, ATIC, ATM, ATP6V0A1, ATP6V0A2, ATP6V0A4, ATP6V0E1, ATP8A1, ATR, ATRX, AURKA, AURKB, AXIN1, AXIN2, AXL, B2M, BAP1, BARD1, BCAS1, BCL2, BCL2L1, BCL2L11, BCL6, BCOR, BCR, BIRC3, BLM, BMPR1A, BRAF, BRCA1, BRCA2, BRD4, BRIP1
Column: MCO2-6-e70402-s001.pdf-8-ARL13B

Genes (42): CHEK2, CHRM3, CIC, CLASP2, CLEC16A, CLEC9A, CNKSR3, CNOT8, COL15A1, COX18, CPS1, CREBBP, CRKL, CRLF2, CSF1R, CSF3R, CTCF, CTLA4, CTNNB1, CTSC, CUL3, CXCL8, CXCR4, CYBA, CYFIP1, CYLD, CYP19A1, CYP2B6, CYP2C19, CYP2C8, CYP2D6, DARS2, DAXX, DCHS2, DDR1, DDR2, DDX19B, DEPDC5, DHFR, DIAPH1, MIA2, RIGI
Column: MCO2-6-e70402-s001.pdf-8-CHEK1

Genes (41): ABRAXAS1, FAM184B, FAM20A, FANCA, FANCC, FANCD2, FANCF, FANCG, FAS, FAT1, FBXO11, FBXW7, FGF10, FGF16, FGF19, FGF3, FGF4, FGF6, FGFR1, FGFR2, FGFR3, FGFR4, FH, FLCN, FLI1, FLOT1, FLT1, FLT3, FLT4, FMNL2, FMO1, FMR1, FNBP4, FOXA1, FOXL2, FOXO1, FOXP1, FUBP1, FUS, FXR1, TENT5C
Column: MCO2-6-e70402-s001.pdf-8-FAM161A

Genes (40): IDH1, IDH2, IGF1, IGF1R, IGF2, IKBKE, IKZF1, IL10, IL7R, IMPG1, INHBA, INPP4A, INPP4B, IRF4, IRF6, IRF8, IRS2, ITGAL, JAK1, JAK2, JAK3, JUN, KDM5A, KDM5C, KDM6A, KDR, KEAP1, KIT, KLF4, KMT2A, KMT2C, KMT2D, KPNA4, KPNB1, KRAS, KTN1, LAMA3, LATS1, LATS2, LEPR
Column: MCO2-6-e70402-s001.pdf-8-ID3

Genes (43): MYB, MYC, MYCL, MYCN, MYD88, MYO10, MYOD1, MYOM1, MZT2A, NAB1, NAMPT, NAPG, NAV1, NBAS, NBEAL1, NBN, NCOA6, NCOR1, NEDD4L, NEO1, NF1, NF2, NFE2L2, NFKBIA, NFXL1, NKAP, NKX2-1, NLRP7, NOTCH1, NOTCH2, NOTCH3, NOTCH4, NPM1, NR1I3, NRAS, NRG1, NRG4, NSD1, NT5C2, NTHL1, NTRK1, NTRK2, NTRK3
Column: MCO2-6-e70402-s001.pdf-8-MYADM

Genes (39): PPP1R21, PPP2R1A, PRDM1, PREX2, PRKCI, PRKDC, PRPF39, PRPF4, PTCH1, PTEN, PTK2, PTPN11, PTPN4, PTPRD, PTPRJ, PTPRS, PTPRT, PURA, RAB2B, RAC1, RAD21, RAD50, RAD51, RAD51B, RAD51C, RAD51D, RAD52, RAD54L, RAF1, RAP2B, RARA, RASA1, RB1, RBM10, RBM27, RECQL4, REL, RET, RFC1
Column: MCO2-6-e70402-s001.pdf-8-PPARG

Genes (42): SMARCA4, SMARCB1, SMO, SNX6, SOCS1, SOD2, SOX17, SOX2, SOX9, SPEN, SPOP, SRC, SRSF3, SRY, STAB2, STAG2, STARD4, STAT3, STK11, STMN1, STRBP, STT3A, STYX, SUCLG1, SUFU, SUGCT, SUZ12, SYK, SYNE2, TAF15, TAOK3, TARBP1, TBC1D8B, TBCD, TBX3, TECPR2, TENM3, TERT, TET1, TET2, TFDP1, TFRC
Column: MCO2-6-e70402-s001.pdf-8-SMAD4

Genes (20): WT1, XIAP, XPC, XPO1, XRCC1, XRCC2, YAP1, YLPM1, ZBBX, ZBTB40, ZMYM2, ZMYM4, ZNF195, ZNF2, ZNF283, ZNF367, ZNF711, ZNF805, ZNF91, ZZZ3
Column: MCO2-6-e70402-s001.pdf-8-WHSC1_L1

Genes (10): BRS3, BTF3, BTG1, BTK, C22orf23, C5orf15, C8orf34, CAB39, CACNA1E, CPLANE1
Column: MCO2-6-e70402-s001.pdf-9-BRMS1L

Genes (11): DICER1, DIS3, DLC1, DMXL1, DNAJB1, DNAJC11, DNMT1, DNMT3A, DNMT3B, DOCK11, DOT1L
Column: MCO2-6-e70402-s001.pdf-9-DIAPH2

Genes (11): GALNT12, GALNT14, GANC, GATA1, GATA2, GATA3, GIPC1, GLI1, GMEB1, GNA11, GNA13
Column: MCO2-6-e70402-s001.pdf-9-GABRP

Genes (6): LNPEP, LONRF3, LRP2, LRRC34, LYN, MALT1
Column: MCO2-6-e70402-s001.pdf-9-LMO1

Genes (11): NUP85, NUP93, OSBP, OTOGL, OTOS, P2RY8, PAK1, PAK5, PALB2, PAPOLG, PAQR8
Column: MCO2-6-e70402-s001.pdf-9-NUDT13

Genes (11): RHOA, RHOT1, RIC1, RICTOR, RIPK2, RIT1, RNF112, RNF19A, RNF43, ROBO1, ROS1
Column: MCO2-6-e70402-s001.pdf-9-RFWD2

Genes (11): TGFBR2, TMEM126B, TMEM127, TMEM132D, TMEM67, TMPRSS15, TMPRSS2, TMTC4, TNFAIP3, TNFRSF14, TNFSF13B
Column: MCO2-6-e70402-s001.pdf-9-TGFBR1

Genes (46): ADA, AXIN1, CCL2, CCL25, CCL3, CCL4, CD40, CD5, CD8A, CSF1, CST5, CXCL1, CXCL10, CXCL11, CXCL8, FGF19, FGF5, HGF, IFNG, IL10, IL12B, IL1A, IL2RB, IL33, IL4, IL5, IL6, IL7, KITLG, LIF, LTA, MMP1, MMP10, NGF, NTF3, OSM, PLAU, STAMBP, TGFA, TGFB1, TNF, TNFRSF11B, TNFSF11, TNFSF12, TNFSF14, VEGFA
Column: MCO2-6-e70402-s001.pdf-10-Gene_name

Genes (45): ARTN, CASP8, CCL11, CCL13, CCL19, CCL20, CCL23, CCL28, CCL7, CCL8, CD244, CD274, CDCP1, CX3CL1, CXCL5, CXCL6, CXCL9, DNER, EIF4EBP1, FGF21, FGF23, FLT3LG, GDNF, IL10RA, IL10RB, IL13, IL15RA, IL17A, IL17C, IL18, IL18R1, IL2, IL20, IL20RA, IL22RA1, IL24, LIFR, NRTN, S100A12, SIRT2, SLAMF1, SULT1A1, TNFRSF9, TNFSF10, TSLP
Column: MCO2-6-e70402-s001.pdf-11-CD6

Paper: PMC12514558
